Paper: PMC12803676
Gene lists read by software from the paper's tables and supplementary files (Rummagene). Names were converted to human gene symbols, whatever the organism studied; row order is not kept.

Column: JCPE-53-201.nxml-TABLE_2-Children_comparison
Genes (17): STBD1 ICAM3 FABP5 UBE2D3 MAPKAPK2 TPPP3 SLC2A1 LAMB3 FBXO7 CAVIN2 CPE HBG1 BLVRB P4HA2 SLC4A1 IL19 CRYL1

Column: JCPE-53-201.nxml-TABLE_2-Unnamed_4
Genes (18): GPD2 CALM1 S100P PIGR BPIFA2 SERPINA10 CLU CA6 RAB1A SGTB TXNIP RPTN ABHD5 CRTAC1 FABP5 HBG1 SERPINA3 IGLL5
